Paper: PMC11563688 (part 3 of 11)
Gene lists read by software from the paper's tables and supplementary files (Rummagene). Names were converted to human gene symbols, whatever the organism studied; row order is not kept.

Column: jci-134-173448-s025.xlsx-FV6-gene
Genes (786): ABCA1 ABCA9 ABCC5 ABCC9 ABI1 ABI3BP ABLIM1 ACIN1 ACKR3 ACP1 ACTA2 ACTB ADAMTS1 ADAMTS10 ADAMTS5 ADAMTSL2 ADAMTSL5 ADCY5 ADD3 AFDN AFF2 AHNAK AK1 AKAP12 AKAP8L AKAP9 ANAPC7 ANK2 ANKRD12 ANTKMT ANTXR1 AP4S1 APOE APPL1 AQP1 ARAP1 ARF5 ARHGAP17 ARHGAP20 ARHGAP21 ARHGAP29 ARHGDIA ARHGEF10 ARL5A ARPC2 ASAP1 ASCC3 ASPA ASPN ATF5 ATG16L2 ATOX1 ATP1A2 ATP5F1A ATP5F1B ATP5F1D ATP5F1E ATP5IF1 ATP5MC1 ATP5MC2 ATP5MF ATP5MG ATP5MK ATP5PD ATP6V1A AUTS2 AVL9 AXL B2M BACE2 BAD BAX BAZ2B BCAM BCLAF1 BET1L BGN BICC1 BIRC6 BMP4 BOLA2 BPTF BRD7 BRK1 BTF3 BTG2 C1QC C3 C4B CACNA1A CALD1 CAPNS1 CAPZA2 CARD19 CASP4 CAV1 CAVIN1 CBX5 CCDC127 CCN2 CCNG1 CCNL2 CCS CD200 CD302 CD74 CDC26 CDC42BPA CDK14 CDK4 CDKN1A CDKN1B CDKN1C CDO1 CDON CEP170 CERS4 CFH CFL1 CFL2 CFLAR CGNL1 CHD2 CHD6 CHD9 CHIC2 CHPF2 CHST2 CIRBP CITED2 CKB CLEC11A CLEC2D CLEC3B CLOCK CNN1 CNN3 COL14A1 COL15A1 COL18A1 COL1A2 COL27A1 COL3A1 COL4A2 COL4A3 COL4A4 COL8A1 COMMD3 COPS6 COX4I1 COX5B COX6A1 COX6B1 COX6C COX7A2 COX7B COX7C COX8A COXFA4L2 CPE CPED1 CPZ CREB3L1 CRIP1 CRIP2 CRLF2 CRYAB CSNK1G3 CSPP1 CSRP1 CSRP2 CTDSPL2 CTSD CUEDC2 CYB561 CYB5R3 CYGB CYLD CYP1B1 CYTL1 DAAM1 DBP DCN DDB1 DDX3Y DEGS1 DIDO1 DIO2 DLC1 DMD DMPK DMTF1 DNAJA1 DOCK9 DPT DRAP1 DST DSTN DTX3 DUSP1 DUSP11 DUSP3 DUSP8 DZIP1L EBF1 EEF1A1 EEF1B2 EEF2 EEIG2 EGR1 EHBP1 EI24 EIF3E EIF3F EIF3H EIF3I EIF3K EIF4EBP1 EIF5A EIF5B ELOB EMC6 EMP1 EMP3 ENTPD2 ENY2 EP400 EPDR1 EPHA3 EPHX1 EPN1 EPRS1 EPS15 ERF ESCO1 F2R FABP4 FABP5 FAM13B FAM32A FAT1 FAU FBLN1 FBN1 FBXW11 FCHSD2 FGF2 FHL1 FKBP10 FKBP4 FKBP5 FLNA FLOT2 FMO2 FMO3 FN1 FNBP4 FOSB FOXD1 FRZB FST FSTL3 FTL FUCA1 FUS FXR1 GABRE GAPDH GAS6 GATA6 GCC2 GCLM GDF10 GDF15 GDI2 GHR GLUL GNAI2 GNAO1 GNAS GNB1 GNB2 GNG11 GOLGB1 GPBP1 GPRASP1 GPX1 GPX3 GPX4 GSK3B GSN GTPBP2 GXYLT2 H1-2 H2AJ H3-3A H3-3B HDLBP HELZ HES1 HEXA HEXB HEXIM1 HIF1A HIGD1A HINT1 HIVEP2 HMGB1 HMGCS2 HMGN1 HMOX2 HNRNPDL HNRNPK HOXB3 HSP90AA1 HSP90AB1 HSP90B1 HSPA1B HSPA4L HSPA8 HSPB1 HSPB2 HSPB7 HSPH1 HTRA1 HUWE1 ID1 ID3 IER3 IFITM3 IGF1 IGFBP5 IGFBP6 IGFBP7 ILK IMP3 IMPACT IRF2BPL ISCU ITCH ITGB1 ITGB5 ITGBL1 ITIH4 ITPR1 ITPR2 ITSN2 JARID2 JMJD1C JUN KCNJ8 KCNT2 KCTD12 KDELR2 KIF13B KLF4 KLHL24 KMT2C KRIT1 LAMA2 LAMA5 LAMC3 LARP4 LARS2 LGALS1 LGMN LMNA LOX LPAR1 LRCH3 LRP1 LRRCC1 LRRK1 LSP1 LTBP4 LUC7L2 LXN MACF1 MAFB MAGI2 MAGT1 MAN2A1 MANF MAP1LC3B MAP2K3 MAPK8IP3 MAST4 MAT2B MATN2 MBD2 MCAM MECOM MECP2 MED13 MEDAG MFGE8 MIA2 MICAL2 MIF MLF2 MLXIP MMP2 MMP3 MSRB1 MUSTN1 MYCBP2 MYL6 MYL9 MYO1C MYO6 MYO9A MYSM1 NACA NAMPT NAV1 NCAM1 NCK1 NCOR1 NCOR2 NDRG2 NDUFA11 NDUFA12 NDUFA6 NDUFA7 NDUFA8 NDUFB6 NDUFB7 NDUFB8 NDUFB9 NDUFC2 NEK1 NET1 NFAT5 NFIB NFKB1 NFKBIA NFKBIZ NIBAN2 NKTR NOTCH2 NPM1 NPTN NR3C1 NRDC NRIP1 NSD1 NSD3 NTN1 NTRK3 NUDT4 NUFIP2 NUPR1 NXN OAT ODC1 OGN OLFML2B OSMR OTUD6B OXSR1 P4HA1 PAF1 PAM PARD3B PAXBP1 PBX1 PBXIP1 PCBP2 PCF11 PDCL3 PDGFRA PDGFRB PDGFRL PDLIM1 PDLIM7 PEAK1 PER3 PET100 PEX5L PFDN1 PGAM1 PHC2 PHF3 PHLDA1 PHLDA3 PI16 PICALM PID1 PKD2 PLBD2 PLEKHA5 PLEKHH2 PLOD2 PLP2 PLPP3 PLS3 PNISR POFUT2 POLR1D POR POSTN PPIA PPIC PPP1CA PPP1R10 PPP1R14A PPP1R2 PRDM2 PRP4K PSMA2 PSMA6 PSMA7 PSMB3 PSMB5 PSMB6 PSMC1 PSMD13 PSMD6 PSMD7 PSMD8 PTCH1 PTGIS PTMA PTMS PTOV1 PTP4A3 PXDN R3HDM1 R3HDM2 RAB12 RAB3GAP1 RAB5C RABGAP1L RACK1 RAMP1 RAPGEF6 RAPH1 RASSF1 RBBP4 RBM26 RBM3 RBM6 RBMS3 RBP4 RBPMS RGS17 RGS5 RHOJ RNF13 RNPEP RNPS1 ROMO1 RPA1 RPL10A RPL11 RPL12 RPL13 RPL13A RPL14 RPL17 RPL18 RPL18A RPL19 RPL21 RPL24 RPL26 RPL27 RPL28 RPL29 RPL3 RPL32 RPL34 RPL35 RPL36 RPL37A RPL38 RPL4 RPL41 RPL6 RPL7 RPL7A RPL8 RPLP0 RPLP1 RPS10 RPS11 RPS13 RPS14 RPS15 RPS15A RPS17 RPS18 RPS19 RPS2 RPS23 RPS25 RPS27 RPS27L RPS28 RPS29 RPS3 RPS4X RPS5 RPS6 RPSA RRAS RTN4 S100A1 S100A10 S100A4 S100A6 SAMD9L SAMM50 SASH1 SAT1 SCAND1 SDHA SEC22A SEC23B SELENOF SEMA3F SENP7 SEPTIN11 SERPINE2 SERPINF1 SERPINH1 SERTAD1 SET SETD5 SFRP4 SFXN3 SGK1 SH3BGR SH3BGRL SH3D19 SH3PXD2A SIGMAR1 SIN3B SLAIN2 SLC25A3 SLC25A5 SLC30A9 SLC43A3 SLC48A1 SLC5A3 SLC66A3 SLC6A6 SLC7A2 SLIT2 SMARCD3 SMC5 SMG6 SMOC2 SNCG SNED1 SNRPE SNX18 SNX21 SOD3 SON SPARC SPECC1L SPOPL SPTAN1 SPTBN1 SSBP4 STARD13 STBD1 STIM2 STK39 SULF2 SUMO3 SVIL SYF2 SYNE2 SYPL1 TAF1 TAF7 TAGLN TAGLN2 TASOR TBCB TCEA3 TCF12 TCF4 TCP1 TEF TENT5A TET3 TGFB1 TGFB3 TGFBI THBD TIMM13 TIMP1 TIMP3 TLE5 TM4SF1 TMCC3 TMED2 TMEM176A TMEM176B TMEM47 TMEM64 TMSB10 TMSB4X TNC TNFRSF11B TNFRSF1A TNPO3 TOMM22 TONSL TPCN1 TPM1 TPM2 TPM4 TPP1 TPRG1L TRAP1 TRAPPC3 TRIM26 TRIM35 TRIP11 TRMT1 TRPC1 TRPM7 TSC22D1 TSC22D3 TSPAN11 TSPAN4 TTC3 TUBA1C TUBB TUBB4B TUBGCP5 TWIST2 TXN2 UBA2 UBAP2L UBE2I UBE2M UBE2N UBL5 UBN2 UFL1 UQCC5 UQCR10 UQCR11 UQCRC1 UQCRQ USE1 USP24 USP32 USP40 UTP3 UVRAG VAPA VASP VCAM1 VDAC2 VIM VKORC1 VPS37A VWC2 WDR26 WNT5A WWP2 XBP1 XPO7 XRN1 YBX1 YPEL5 YWHAE YWHAH ZBTB16 ZBTB20 ZBTB4 ZC3H7A ZEB1 ZEB2 ZFC3H1 ZFHX4 ZFP36L2 ZMYND8 ZNF292 ZNRF1

Column: jci-134-173448-s025.xlsx-FV7-gene
Genes (719): ABCC9 ABHD2 ABI3BP ACAA2 ACKR3 ACO2 ACTA2 ACTG1 ACTG2 ACTN1 ADAM9 ADAMTS1 ADAMTS8 ADAMTSL1 ADARB1 AEN AHNAK AHNAK2 AHSA1 AKAP13 AKIRIN1 ALDH2 AMIGO2 AMOTL2 ANKRD1 ANKS1A ANP32A ANXA1 ANXA11 ANXA2 APLP2 APOE APOL6 APP AQP1 ARHGAP29 ARHGEF12 ARHGEF7 ARID5A ARL4A ART3 ASAP2 ASPH ASPN ATF4 ATOX1 ATP1A2 ATP1B3 ATP5F1D ATP5F1E ATP5IF1 ATP5ME ATP5MF ATP5MG ATP5MK ATP5PO ATP8B1 AUTS2 B3GALT1 BAX BCAM BCAP31 BHLHE40 BNIP2 BOLA3 BORCS7 BRD2 BTBD1 BTBD3 CACNA1G CACNA1H CACNA2D1 CACYBP CALR CAMK2G CAMK2N1 CAPN2 CASP4 CAV1 CAV2 CBFA2T3 CCDC3 CCN2 CCN5 CCND1 CCNG1 CD109 CD200 CD63 CDC42EP3 CDH13 CDKL5 CDKN1A CEBPB CELF2 CFH CHCHD10 CHORDC1 CIRBP CITED2 CLDND1 CLIC4 CLU CNN1 CNN3 COBLL1 COL14A1 COL15A1 COL3A1 COL4A1 COL4A5 COL5A1 COL6A1 COL6A2 COL8A1 COMMD3 COX5A COX5B COX6A1 COX6B1 COX6B2 COX6C COX7A2 COX7B COX7C COX8A COXFA4L2 CPE CPEB4 CPED1 CPNE3 CPQ CPXM2 CREB5 CRIP1 CRISPLD1 CRISPLD2 CRLF1 CRTC3 CSF1 CSNK1D CSRP2 CST3 CSTF3 CTNNB1 CTPS1 CTSD CTSL CYBA CYFIP1 DAB2IP DCLK1 DCN DCXR DDIT4 DDIT4L DDR2 DDX17 DDX39B DDX3X DENND2B DES DIAPH1 DMD DMPK DNAJA1 DNAJB1 DOCK7 DST DYNLL1 EBF1 ECM1 ECM2 EEF2K EFHD1 EGR1 EHD1 EHD4 EID1 EIF2S2 EIF4A2 EIF4EBP1 ELOB ELOVL5 EMC10 EMP3 ENAH ENPEP EPB41 EPDR1 EPHA3 EPHX1 EPN2 ETFRF1 EWSR1 EXOC4 FABP4 FAM114A1 FAM13C FAS FBLIM1 FBXL22 FBXO32 FDX2 FERMT2 FGFR1 FGL2 FHL1 FILIP1L FKBP4 FLNB FLNC FMO2 FN1 FOS FOSB FOSL2 FOXS1 FRMD4A FRY FTL FUCA1 FZD1 FZD2 FZD4 FZD7 GABRA3 GCLM GDF10 GDF15 GINM1 GJA4 GLG1 GNAI1 GNG11 GOLGA4 GOLGB1 GOLIM4 GPC6 GPRASP1 GREM2 GRINA GSN GSTM1 GUCY1A1 GUK1 GULP1 GYPC H1-2 H2AZ1 H3-3B HAUS8 HBEGF HEXB HIF1A HIGD1B HNRNPC HOPX HRCT1 HSP90AA1 HSP90AB1 HSP90B1 HSPA1A HSPA1B HSPA4L HSPA5 HSPA8 HSPB1 HSPB2 HSPB6 HSPD1 HSPE1 HSPH1 HTRA1 HTRA3 IFI27 IFITM3 IGF2 IGFBP4 IGFBP5 ILDR2 INF2 INTS6L ISCU ISLR IST1 ITGA8 ITGA9 ITGB5 ITGBL1 ITIH2 ITIH5 ITM2B ITPK1 JAG1 JARID2 JPH2 JUN JUND KALRN KANK2 KCNB1 KCNE4 KCNK3 KCNMB1 KIF1C KLF4 KMT2E KNOP1 LAMA5 LAMC3 LAPTM4A LGALS1 LGR6 LHFPL6 LIMCH1 LIMD1 LIMS2 LLPH LMCD1 LMNA LNPEP LOX LPL LPP LRP1 LRPAP1 LRRC32 LSM4 LTBP2 LTBP4 LY6E MAFB MAFG MAGED2 MAMDC2 MAP1A MAP1B MAP3K8 MAP4 MAPRE2 MARK1 MARVELD1 MAT2B MDM2 MFAP4 MFAP5 MFGE8 MGP MMD MMP2 MPC1 MPV17L2 MRPL20 MRPL33 MRPL52 MRPL54 MRPS34 MRPS6 MSN MTHFD2 MXI1 MYADM MYH10 MYH9 MYL1 MYL6 MYLK4 MYO1B NAA25 NAPEPLD NAV1 NCAM1 NDUFA11 NDUFA12 NDUFA13 NDUFA2 NDUFA5 NDUFAF4 NDUFB10 NDUFB4 NDUFB7 NDUFC1 NDUFS2 NDUFS3 NDUFV2 NECAP2 NEDD9 NFIA NFIB NFKBIA NHP2 NIBAN1 NKX6-1 NOP14 NOTCH3 NOX4 NPNT NPR1 NRARP NRBF2 NRGN NRIP2 NRP1 NSMCE1 NSRP1 NT5C2 NTN4 NTRK3 NUCKS1 NUDC NUDCD2 NUDT4 NUPR1 OAT OGN OPTC OSBPL3 OSMR OSR1 OXCT1 P3H2 P3H3 P4HA1 PAK2 PAM PAPPA2 PARM1 PBXIP1 PCDH7 PCOLCE2 PDAP1 PDCL3 PDE1A PDGFD PDIA6 PDK4 PDLIM2 PDLIM3 PDRG1 PEDS1 PELI2 PET100 PFKFB3 PFKP PFN1 PGAM2 PGF PGM5 PGRMC1 PHEX PHLDA1 PHLDA3 PHLDB2 PI15 PICALM PJA2 PKP4 PLA2G4A PLAAT3 PLAT PLCB4 PLCL1 PLEC PLEKHA2 PLPP1 PLPP3 PLVAP PLXDC2 PMM1 PNPLA2 PNRC2 POSTN PPIC PPM1L PPP1R10 PPP1R12A PPP1R12C PPP1R14A PPP1R14B PPP1R15A PPT1 PRDX1 PRDX4 PRDX5 PROS1 PRPF40A PRSS23 PSAP PSMA3 PSMA6 PSMB3 PSMC6 PSMD1 PSMD11 PSMD12 PSMD3 PSMD7 PSMD8 PSME1 PTGIS PTMA PTMS PTP4A3 PTPN1 PTPRD PTPRZ1 QSOX1 RABGGTB RAMP1 RAP1A RASA4 RASSF1 RASSF3 RBM24 RBM3 RBPMS2 RCAN1 RFTN2 RGS4 RGS5 RHOA RND3 RNF152 RNF181 RNF7 RO60 ROCK1 RORA RPA1 RPL10 RPL12 RPL15 RPL23A RPL29 RPL32 RPL36 RPL37A RPL38 RPL39 RPL41 RPL5 RPLP0 RPLP2 RPS17 RPS19 RPS2 RPS21 RPS27L RPS28 RPS29 RPSA RSL1D1 RSRP1 RSU1 RUNX1 RUNX1T1 S100A1 S100A11 S100A16 S100A6 S1PR3 SAMD4A SAT1 SCD5 SCN4B SCUBE3 SDC3 SDHC SEC61G SELENOM SELENOP SEMA5A SEPTIN8 SERF2 SERPINE1 SERPINE2 SERPINH1 SERPINI1 SETBP1 SFRP2 SGCD SGCE SH3BGR SH3D19 SH3PXD2A SIN3B SLC22A2 SLC22A3 SLC2A4 SLC38A11 SLC38A2 SLC3A2 SLC48A1 SLC66A3 SLC6A17 SLIT3 SMAD6 SMAP2 SMARCC2 SMIM14 SMNDC1 SMOC1 SMPDL3A SMTN SNCG SOD3 SORBS2 SORL1 SOST SPARC SPARCL1 SPINT2 SPTAN1 SPTBN1 SQSTM1 SRP9 SSR3 STAT3 STIMATE STIP1 STK17B STK38L STOM STT3A SULF2 SUMO3 SUSD2 SUSD5 SUSD6 SVIL SYNC SYNPO TACC2 TAF15 TAF1D TBX2 TBX3 TCAF1 TCAP TCERG1 TES TESC THBS1 THRA THSD4 TIMP1 TIMP3 TIMP4 TLN1 TM4SF1 TMBIM1 TMCC3 TMEM160 TMEM167A TMEM176A TMEM176B TMEM47 TMOD3 TMX2 TNFAIP8 TNFRSF11B TNFRSF1A TNFSF12 TNMD TNRC18 TNRC6A TNS1 TNS2 TOB1 TPI1 TPPP3 TRIM2 TRIM24 TRMT6 TRPM7 TSPAN12 TSPAN2 TSPAN4 TTC14 TTC28 TTC3 TUBA1C TUBB4B TULP4 TWSG1 TXNIP UBA2 UBC UBE2B UBE2F UBE2H UBE2M UBE2R2 UFD1 UQCR10 UQCR11 UQCRB UQCRQ USP2 UTRN VASN VCAM1 VCL VCP VIM VMP1 VWC2 WBP1L WDFY1 WTIP WWP2 XRN1 YWHAH YWHAQ ZBTB20 ZBTB4 ZFAND5 ZRANB2

Column: jci-134-173448-s025.xlsx-FV8-gene
Genes (1358): ABCA6 ABCA9 ABCF1 ABHD12 ABHD17B ACAA2 ACE ACER3 ACKR3 ACOT13 ACP6 ACSL5 ACTA2 ACTB ACTG1 ACTN4 ACTR3 ACVR2A ACYP2 ADAM9 ADAMTS1 ADAMTS10 ADAMTS15 ADAMTS5 ADAMTS6 ADAMTSL1 ADAMTSL2 ADAMTSL5 ADARB1 ADGRA2 ADH5 ADM AEN AFDN AFF2 AGA AGGF1 AGPAT5 AHCYL1 AHI1 AHSG AK1 AKAP9 ALG14 AMOTL2 AMZ2 ANAPC11 ANAPC16 ANGPT1 ANGPTL2 ANGPTL7 ANK2 ANKHD1 ANKRD17 ANKRD27 ANTXR1 ANXA1 ANXA3 ANXA7 ANXA8 AOC3 AOX1 AP3M1 AP3S2 APBB2 APOBEC1 APPL1 AQP1 AR ARAP1 ARC ARCN1 ARF1 ARF5 ARFGAP2 ARFIP1 ARFRP1 ARHGAP20 ARHGAP24 ARHGAP35 ARHGDIA ARHGDIB ARHGEF12 ARHGEF18 ARHGEF25 ARID1B ARID4B ARIH1 ARL2 ARL4A ARL8A ARMCX1 ARPC2 ASAP1 ASB1 ASPA ASS1 ATAD2B ATF5 ATG101 ATG16L1 ATM ATP13A1 ATP1A2 ATP1B1 ATP5IF1 ATP5ME ATP5PO ATP6AP2 ATP6V0B ATP6V1A ATP6V1D ATP6V1G1 ATP9A ATPSCKMT ATRAID ATRN ATXN7 ATXN7L3B AXL B2M BAIAP2 BAX BAZ1B BBC3 BCAM BCL2 BCL2L12 BCL6 BCOR BDP1 BECN1 BET1L BFAR BGN BHLHE40 BICC1 BICD1 BLOC1S1 BLOC1S2 BMP4 BOK BOLA3 BPNT2 BRAF BRD3 BRI3 BSCL2 BST2 BTBD1 BTBD10 BTG2 BZW1 C4B C7 CACFD1 CACNA2D1 CALD1 CALHM2 CALU CAMK1 CAMK2D CAMKK2 CAPNS1 CARD19 CASP4 CAT CAV2 CAVIN3 CBFB CBL CBX5 CBX6 CCDC3 CCDC50 CCDC59 CCDC66 CCN2 CCN4 CCND3 CCNG1 CCNL1 CCNT1 CCNT2 CCT8 CD109 CD200 CD274 CD302 CD34 CD55 CD63 CD99L2 CDC42 CDC42BPB CDC42EP2 CDH11 CDK12 CDK2AP1 CDK2AP2 CDKN1A CDKN2D CDON CERK CETN3 CFH CFL1 CFL2 CFLAR CHCHD1 CHCHD2 CHD1 CHD6 CHD9 CHIC1 CHM CHMP2B CHMP3 CHMP5 CHRDL1 CHST12 CHURC1 CIRBP CIRSR CITED2 CKAP4 CLASRP CLCN3 CLDN10 CLEC2D CLEC3B CLIC1 CLIP4 CLN8 CLOCK CMC4 CMPK1 CNN1 CNOT4 CNOT6L COA3 COL12A1 COL15A1 COL16A1 COL1A1 COL27A1 COL4A1 COL4A2 COL4A4 COL6A6 COL8A1 COLEC11 COLEC12 COMMD1 COMMD3 COMP COMT COPE COPZ2 COX17 COX4I2 COX5B COX6A1 COX6B1 COX6B2 COX6C COX7B COXFA4 CPD CPE CPED1 CPLX2 CPQ CPT1A CPT1C CPXM2 CR1L CRACR2B CREB5 CREBBP CRELD2 CRIP2 CRISPLD1 CRISPLD2 CRK CRTAP CRY2 CRYAB CRYBG3 CSAD CSDE1 CSF1 CSGALNACT2 CSPG4 CSRP1 CTBP1 CTSD CTSH CTSO CTSZ CUL3 CUX1 CX3CL1 CXCL10 CXCL12 CYB561 CYB5A CYB5R3 CYP27A1 CYP51A1 CYTL1 DAAM1 DAB2IP DAXX DBI DCHS2 DCLK1 DCXR DDIT4 DDIT4L DDRGK1 DDX39B DDX56 DECR2 DEGS1 DERL2 DGCR6 DIO2 DKK3 DLG3 DLST DLX5 DMPK DMXL1 DNAJA1 DNAJB4 DNAJC13 DNAJC19 DNAJC3 DNLZ DNM2 DOCK1 DOK1 DPEP1 DPH3 DPM1 DPT DSEL DSTN DTNBP1 DTX3L DUSP1 DYNC1I2 ECE1 ECHDC2 ECM1 ECM2 EDA EEF2 EFEMP2 EFR3A EGR1 EI24 EID1 EIF1AX EIF3B EIF3E EIF3L EIF4A1 EIF4A2 EIF4E EIF4G3 EIF5B EIF6 ELK4 ELOC EMC8 ENAH ENO1 ENTPD2 ENTPD7 ENTREP1 EP300 EPAS1 EPB41L2 EPC1 EPHA3 EPHX1 EPM2AIP1 EPRS1 ERCC6 ERRFI1 ETFB ETFRF1 EWSR1 EXOC4 EXT1 EZH1 F11R F3 FAABTP FABP4 FABP5 FADS3 FAM111A FAM120B FAM133B FAM156A FAM193A FAM204A FAP FAT1 FBL FBLN1 FBLN2 FBLN7 FBN1 FBXO32 FBXO6 FBXO9 FGFR2 FGL2 FHL1 FIBP FIGN FILIP1L FIS1 FMN1 FMO3 FMO5 FN1 FNTA FOSB FOXD1 FOXJ3 FOXN2 FRZB FST FSTL1 FTH1 FTL FXYD5 FXYD6 GABRA3 GAMT GANAB GAR1 GAS1 GATA6 GATAD2A GCC1 GCC2 GCLM GDF10 GDF15 GDI1 GDI2 GFPT1 GFRA2 GGA2 GGNBP2 GHITM GHR GIT1 GIT2 GLMP GLRX2 GLT8D2 GMPPA GNA13 GNAI2 GNAO1 GNAS GNB2 GNG5 GNL3 GOLGA1 GPC3 GPC6 GPM6B GPR108 GPRASP1 GPX1 GPX3 GPX4 GRAMD1A GRIA3 GRIA4 GRINA GSK3B GSN GSTA3 GSTM1 GSTM5 GSTO1 GSTT1 GUCY1A1 GUF1 GUSB H1-0 H1-2 H2AJ H3-3A H3-3B H4C16 HAGH HBP1 HDGFL3 HEMK2 HEPH HERC6 HERPUD1 HES1 HEXB HHIP HINT1 HIVEP2 HJURP HLTF HMGCS1 HMGN3 HNRNPA1 HNRNPA3 HNRNPAB HNRNPH2 HNRNPLL HNRNPU HOXB4 HPCAL1 HPRT1 HSD11B1 HSD17B10 HSP90AA1 HSP90AB1 HSP90B1 HSPA5 HSPB1 HSPB2 HSPB7 HSPE1 HTATIP2 HTATSF1 HTRA3 HYOU1 HYPK ID1 ID4 IDE IDH1 IDS IER2 IER3 IER5L IFIH1 IFIT1 IFIT2 IFT20 IFT27 IGF1 IGF1R IGFBP4 IGFBP6 IGFBP7 IGSF10 IL17RA IL33 ILK ILKAP INF2 INMT INO80 IPO5 IPO7 IQGAP1 IRF1 IRF2 IRGM IRS1 IRS2 ISG15 ITFG1 ITGA1 ITGB1 JADE1 JDP2 JMJD1C JUN JUND KAT6B KCNE4 KCNT2 KCTD12 KDM1A KDM5B KDM7A KIF13B KIF3A KLF10 KLF15 KLF4 KLF7 KMT2B KMT2C KRAS KRCC1 KRIT1 KRTCAP2 LACTB2 LAMA2 LAMC3 LAMTOR5 LAPTM4A LAPTM4B LARP4B LARS2 LASP1 LBH LCOR LEFTY1 LEO1 LGALS1 LGALS3BP LGALS8 LHFPL6 LIN37 LITAF LMCD1 LMNA LMO2 LMO4 LMOD1 LPAR1 LPCAT1 LPP LRCH1 LRIF1 LRPAP1 LRRFIP1 LRRFIP2 LSAMP LSM14A LSM6 LTBP2 LTBP4 LY6S MAFB MAFG MAGED2 MAGOH MAGT1 MALSU1 MAN1A2 MANBAL MANF MAP1B MAP1LC3B MAP2K3 MAP3K2 MAP4 MAPK3 MAPK8IP3 MARCHF7 MARK1 MARK2 MAST4 MATN2 MAX MBD1 MBD3 MBTD1 MCAM MCL1 MCRIP1 MDH2 MECP2 MED20 MED21 MED28 MED8 MEF2C MEIS1 MESD METAP1D METTL1 METTL16 METTL23 MFAP3 MFAP4 MFAP5 MFGE8 MFSD8 MGA MGAT1 MGST1 MIA2 MICAL2 MICOS10 MINK1 MKRN2 MLKL MMADHC MMP14 MMP2 MN1 MNAT1 MOV10 MPND MRPL13 MRPL15 MRPL30 MRPL33 MRPL34 MRPL36 MRPL42 MRPS12 MRPS14 MRPS15 MRPS24 MRPS33 MRTO4 MSMO1 MSX1 MTCH1 MTCH2 MTF2 MTMR10 MUSTN1 MYADM MYH11 MYH9 MYL12A MYL12B MYL9 MYLK MYO1C MYO6 MYOF MYSM1 NAA25 NAALAD2 NABP1 NARS1 NASP NAV1 NAXE NBL1 NCAPH2 NCOA2 NCOA3 NDEL1 NDRG1 NDRG4 NDUFA1 NDUFA12 NDUFA3 NDUFA5 NDUFB7 NDUFB9 NDUFS2 NDUFV1 NDUFV2 NEGR1 NEO1 NFE2L1 NFIA NFIB NFKB1 NFKBIA NFKBIB NGF NHP2 NID1 NINJ1 NIPBL NIPSNAP3B NKTR NLGN2 NNMT NOL7 NOP10 NOP14 NOP58 NOSTRIN NOTCH3 NOX4 NPDC1 NPTN NR4A3 NRBP1 NRBP2 NSD1 NSF NSMCE2 NSMCE3 NSMCE4A NTAN1 NTN1 NTN4 NUB1 NUBP1 NUDT4 NUDT7 NUFIP2 NUPR1 NVL OASL OBSL1 ODC1 OGA OGFR OGN OLFM1 OMD ORC6 OSBPL9 OSGEP OST4 OSTC OXCT1 P4HA1 P4HA2 PA2G4 PABPC1 PACSIN2 PAFAH1B2 PAK1IP1 PALS1 PAMR1 PARVA PAXBP1 PBXIP1 PCMT1 PCNX1 PCSK6 PDAP1 PDCD6 PDCD7 PDCL3 PDGFA PDGFRA PDGFRL PDHA1 PDIA6 PDLIM1 PDLIM2 PDLIM5 PDLIM7 PDZD8 PECAM1 PELI1 PER1 PER3 PEX5L PFDN1 PFDN4 PFDN6 PFKFB3 PFN1 PGLS PGS1 PHB2 PHC2 PHEX PHF14 PHF20 PHF20L1 PHLDA1 PHLDA3 PI15 PI16 PICALM PIGQ PIK3CB PIK3R1 PIP4P2 PIP5K1A PKD1 PKIA PLAC8 PLCG1 PLEC PLEKHG3 PLOD2 PLPP3 PLRG1 PLS3 PLSCR2 PLVAP PLXDC2 PNRC1 PODN POFUT2 POGLUT1 POLK POLR1F POLR2A POLR2E POLR2K POSTN POU6F1 PPA2 PPDPF PPIB PPIC PPIE PPM1G PPP1CA PPP1CB PPP1R10 PPP1R12B PPP4R1 PPP4R3A PRDX5 PREB PRELID3B PRELP PRG4 PRICKLE2 PRKAR1A PRKD3 PRPF19 PRRX1 PRRX2 PSAP PSMA1 PSMA2 PSMA6 PSMA7 PSMB1 PSMB4 PSMB6 PSMC4 PSMD13 PSMD14 PSMD4 PSMD8 PSME2 PSRC1 PTBP1 PTBP3 PTDSS1 PTGFR PTGIS PTGR3 PTGS2 PTMS PTP4A1 PTP4A2 PTPN12 PTPN14 PTTG1 PURB PVR PYCR1 PYGO2 QPCT RAB11FIP3 RAB11FIP5 RAB1A RAB33B RAB3IL1 RACK1 RAF1 RAI1 RALBP1 RALY RAMP2 RANBP1 RASL11B RBBP9 RBFA RBL2 RBM15B RBM22 RBM3 RBM43 RBM6 RBMS1 RBMS3 RBP1 RBPMS RCAN1 RCBTB1 RCBTB2 RCE1 REM1 RFC1 RGMA RGS5 RHOB RHOC RHOD RMDN2 RNASE4 RNF11 RNF111 RNF150 RNF169 RNF20 RNF213 RNFT1 RPL12 RPL13A RPL14 RPL17 RPL18A RPL19 RPL21 RPL22L1 RPL24 RPL29 RPL30 RPL32 RPL36 RPL37A RPL4 RPL41 RPLP1 RPN2 RPS15A RPS17 RPS18 RPS19 RPS19BP1 RPS20 RPS27A RPS27L RPS29 RPS5 RPS7 RRAS RSAD2 RSPO3 RTN4 RTP4 RUNX1 RXYLT1 S100A1 S100A10 S100A4 S100A6 SAFB2 SAMD9L SAMHD1 SAP18 SASH1 SAT1 SCAMP1 SCAMP2 SCAMP3 SCARA3 SCARA5 SCARB2 SCNM1 SCPEP1 SDC3 SDC4 SDF2L1 SDHB SDHD SEC11C SEC22A SEC23IP SEC61B SEC63 SELENOF SELENOK SELENON SELENOP SELENOS SELENOW SEPTIN4 SERINC3 SERPINB9 SERPINE1 SERPINE2 SERPINF1 SERPINH1 SERTAD4 SESN2 SETD2 SFRP2 SFRP4 SGCB SGCE SGK1 SHISA3 SHISA4 SIGMAR1 SIN3B SIRT1 SKIC2 SLC12A4 SLC1A3 SLC25A11 SLC25A17 SLC25A39 SLC25A5 SLC30A6 SLC31A2 SLC33A1 SLC39A6 SLC39A7 SLC43A3 SLC44A1 SLC4A2 SLC50A1 SLC66A3 SLC6A6 SLC7A2 SLC8B1 SLC9A8 SLFN5 SLIRP SLIT2 SLIT3 SLK SMAD1 SMARCB1 SMC6 SMCHD1 SMCR8 SMG9 SMIM1 SMIM10L1 SMNDC1 SMS SNCG SNRK SNRPG SNTB2 SNX17 SNX18 SNX21 SNX4 SNX5 SNX6 SOCS1 SOD3 SON SOST SPAG9 SPARCL1 SPCS1 SPCS2 SPON1 SPP1 SPTAN1 SPTBN1 SRD5A3 SRGN SRI SRP19 SRP9 SRPX2 SSH2 ST3GAL2 ST3GAL4 STAT2 STAT6 STC1 STEAP4 STK17B STK40 STOML1 STOX2 STRN STX5 STX7 STX8 STXBP6 SUB1 SULF2 SUN2 SUSD5 SVIL SWI5 SWT1 SYNCRIP SYNGR2 SYT11 TAF10 TAF6 TAGLN TAGLN2 TANC1 TAOK2 TAP2 TASOR TBC1D2B TBCA TBL1XR1 TBX18 TBX2 TCEAL3 TCF4 TDRD3 TENT5C TET2 TGFB1 TGFB3 TGFBI TGFBR2 THAP12 THBD THBS1 THBS2 THYN1 TIGD2 TIMP1 TIMP2 TJP2 TKT TLE4 TLN1 TM2D3 TM4SF1 TMBIM4 TMED2 TMED3 TMEM100 TMEM11 TMEM123 TMEM14A TMEM150A TMEM158 TMEM176A TMEM204 TMEM258 TMEM45A TMEM9B TMOD1 TMPO TMSB10 TMSB4X TMTC1 TMX4 TNC TNFAIP8 TNFRSF11B TNFRSF12A TNFRSF1A TNPO1 TNPO3 TNS1 TOB1 TOB2 TOMM20 TOMM7 TOP2B TOR1AIP1 TP53 TPM1 TPM2 TPM4 TPP1 TRAF7 TRAPPC10 TRAPPC4 TRIM47 TRIM56 TRMT2B TSC22D3 TSHZ2 TSPAN4 TTC4 TUBA1B TUBB2B TUBB4B TXN2 TXNDC11 TXNL1 U2SURP UBA1 UBA52 UBB UBC UBE2D3 UBE2E1 UBE2F UBE2L3 UBL5 UBR3 UBTD1 UBXN6 UFL1 UFSP2 UGDH UQCC1 UQCC2 UQCR11 UQCRFS1 UQCRQ USP18 USP19 USP22 USP25 USP34 USP53 UTP14C UTP4 VAPA VAT1 VAV3 VCAM1 VCAN VCF1 VCL VDAC3 VGLL3 VIM VPS13C VPS35 VSTM4 VTI1B WAPL WBP1 WBP2 WDR35 WDR75 WDR89 WIPI1 WNT5A WSB1 WSB2 WWC2 WWP1 WWTR1 XBP1 XPO7 XRN1 YAE1 YBX1 YBX3 YME1L1 YTHDF2 YWHAE ZBTB1 ZBTB16 ZBTB20 ZCCHC9 ZCRB1 ZDHHC5 ZEB2 ZFC3H1 ZFHX4 ZFP36L1 ZFR ZFYVE21 ZHX1 ZMAT3 ZMYM5 ZMYND8 ZNF148 ZNF292 ZNHIT1 ZRANB1 ZSCAN22

Column: jci-134-173448-s025.xlsx-FV9-gene
Genes (1223): AARS1 ABCC5 ABHD16A ABHD4 ABI3BP ABLIM1 ABRACL ACACA ACADM ACAN ACE ACO2 ACP1 ACTA2 ADAMTS2 ADAMTS5 ADAMTSL1 ADAMTSL3 ADARB1 ADD1 ADGRG6 AEBP1 AEN AFF2 AFF3 AGAP1 AIMP1 AK1 AK2 AKAP11 AKAP8 AKAP8L AKAP9 AKTIP ALCAM ALDH1A1 ALDH2 ALG14 ALG2 ANGPTL1 ANGPTL7 ANK2 ANKHD1 ANKRD26 ANKRD46 ANTXR1 ANXA1 ANXA4 ANXA5 ANXA6 ANXA8 AOC3 AP1B1 AP1G1 AP2B1 AP3S1 API5 APLP2 ARAP2 ARC ARHGAP1 ARHGAP21 ARHGAP5 ARHGEF1 ARHGEF10 ARHGEF12 ARHGEF25 ARID5A ARL1 ARL2BP ARL3 ARL4A ARMC1 ARMCX1 ARNT ARPC1B ASF1A ASPN ASS1 ATE1 ATF2 ATF3 ATG3 ATL3 ATN1 ATOX1 ATP1A2 ATP1B2 ATP1B3 ATP2B1 ATP5F1E ATP5IF1 ATP5MC1 ATP5MC2 ATP5ME ATP5MF ATP5MG ATP5MK ATP6V0E1 ATP6V0E2 ATRAID ATRX ATXN1 AURKAIP1 AUTS2 B2M BAMBI BANF1 BAX BAZ2B BCAP31 BCL2 BCL6 BHLHE41 BLMH BMP2 BOD1L1 BOLA1 BOLA2 BOLA3 BPGM BPNT2 BRD4 BRIX1 BST2 BTBD6 BTC BTG1 BTG2 BUB3 C4B CADM1 CALD1 CALM3 CALU CAMSAP1 CAP2 CAPG CAPN2 CAPN6 CAPZA2 CARD19 CASK CAV1 CAV2 CBX4 CBX5 CC2D2A CCDC107 CCDC112 CCDC186 CCDC50 CCDC8 CCDC80 CCDC82 CCDC88A CCN1 CCN5 CCND2 CCNG1 CD200 CD34 CD44 CD9 CD99L2 CDC14A CDC42BPA CDC42EP3 CDIPT CDK4 CDK7 CDKL5 CDKN1A CDKN1B CDKN1C CDO1 CEBPB CELF4 CEMIP CEP68 CERCAM CFH CFL1 CFLAR CGREF1 CHAD CHCHD1 CHD2 CHORDC1 CHRDL1 CIC CILP2 CIRBP CITED2 CKAP4 CKB CLASP2 CLEC11A CLIP1 CLK1 CLMN CLPX CLSTN1 CLTB CMIP CMPK1 CMYA5 CNIH1 CNMD CNN2 CNN3 CNOT4 CNTFR COA3 COL16A1 COL25A1 COL27A1 COL4A2 COL6A1 COL6A3 COL8A2 COL9A1 COL9A2 COL9A3 COLEC12 COMMD3 COMP COPA COX14 COX4I2 COX5A COX5B COX6B1 COX6B2 COX6C COX7A2 COX7B COX7C COX8A COXFA4 CP CPQ CPXM1 CRACR2B CREBBP CRIP2 CRIPT CRISPLD1 CRLF1 CRYAB CRYZL1 CSNK2A1 CSPG4 CSRP1 CSRP2 CTBP2 CTCF CTNNA1 CTNNAL1 CTPS2 CTSD CTSH CTSK CTSL CTTNBP2NL CXCL12 CYB561 CYB561D2 CYB5R3 CYCS CYTL1 DAAM1 DAB2 DAP DAPK2 DAPL1 DBI DBP DCAF8 DCHS2 DCN DCXR DDAH2 DDB1 DDIT4 DDIT4L DDRGK1 DDX5 DDX6 DEK DENND1B DEPTOR DGKD DHFR DHRS7 DHX15 DHX9 DIPK1B DKK3 DLK1 DMAC2 DMD DMXL1 DNAJA1 DNAJB1 DNAJB14 DNAJB4 DNAJC2 DNAJC21 DNAJC3 DSEL DST DUSP1 DUSP6 DUSP8 DYNLL2 ECHS1 ECM2 EGR1 EHBP1L1 EHD3 EIF2S2 EIF3C EIF3F EIF4A2 EIF4EBP1 EIF4EBP2 EIF5A EIF6 ELN ELOB ELP4 EMB EMC2 EMC3 EMP1 ENC1 ENDOD1 ENPP2 ENPP5 ENY2 EPHA3 EPM2AIP1 EPRS1 EPYC ERC1 ERCC1 ERH ERRFI1 ETF1 ETFB ETS1 ETV5 ETV6 EVC2 EVI5 EXOC1 F2R FABP4 FABP5 FAM174A FAM184B FAM76A FAP FAT1 FAU FBLIM1 FBLN5 FBLN7 FBXL17 FBXO11 FBXO2 FBXO32 FCER1G FCGRT FCHSD2 FDFT1 FDX2 FECH FEZ1 FGD4 FGF2 FGFR3 FKBP1A FKBP4 FLII FLRT2 FMOD FN1 FNBP1 FNDC4 FOSB FOXC1 FRMD6 FRZB FTH1 FUCA1 FUS FUT8 FXYD1 FXYD5 FZD2 G0S2 GABPB2 GADD45B GALNT15 GAPDH GAS1 GAS6 GATA6 GBP7 GCLM GDF10 GDF5 GJA1 GKAP1 GLRX GLRX3 GLS GLYR1 GM2A GMCL1 GMEB1 GNAQ GNB2 GNG11 GOLGA3 GOLPH3 GPATCH11 GPBP1 GPR137B GPRASP1 GPRASP2 GPX1 GPX3 GPX4 GRAMD4 GRB14 GREB1L GSN GTPBP4 GZF1 H1-10 H2AJ H2AZ1 H3-3B HACD1 HADHA HADHB HAGH HBP1 HCFC1 HELZ HEXB HEXIM1 HIF1A HIGD1A HLTF HNRNPA0 HNRNPF HNRNPH1 HNRNPH2 HNRNPH3 HNRNPL HOMER1 HOXA5 HOXB4 HP1BP3 HSD11B1 HSD17B11 HSD17B4 HSP90AA1 HSPA1A HSPA1B HSPA2 HSPA8 HYAL2 HYCC2 HYOU1 IAH1 IBSP ICAM1 ID1 ID3 ID4 IDNK IDS IER2 IER3 IER3IP1 IER5L IFIT1 IFITM2 IFITM3 IFT80 IGF1 IGFBP4 IGFBP5 IKBKB INAFM1 INHBA INSIG1 INTS13 INVS IRF1 IRF2 IRF7 IRF9 IRS2 ISCA2 ISCU ISG15 ITGA9 ITGB1 ITGB1BP1 ITGB5 ITGBL1 ITM2C ITPR1 ITPR3 IVD JMJD1C JMY JUN JUND KANSL1L KAZALD1 KCNJ8 KCNK2 KCTD1 KCTD2 KIF13B KIRREL1 KLF10 KLF15 KLF4 KLF6 KLHL21 KMT2A KMT2C KMT2E KMT5A KMT5B KRCC1 LAMA2 LAMTOR5 LARP7 LARS2 LASP1 LATS2 LBH LDHA LGALS3 LGR6 LITAF LMAN2 LMBRD1 LMCD1 LMNA LMO1 LOXL1 LOXL3 LPAR1 LPL LPP LRCH3 LRP1 LRP10 LRRFIP1 LRRK1 LSM12 LSM14A LSP1 LTBP1 LTBP2 LTBP4 LUM LXN LY6S LYSMD2 LYSMD3 MAB21L2 MAF MAFB MAGED1 MAN1A2 MAOB MAP2K4 MAP2K7 MAP4K4 MAPK8IP1 MAPKAPK2 MARCHF5 MARF1 MARK2 MARVELD1 MAT2A MBNL2 MBTD1 MDFI MDH1 MDH2 MDK MDM2 MECOM MED13 MED20 MEIS2 METRNL METTL1 MFGE8 MGAT4A MGLL MGP MIA MICOS10 MIER1 MIF MIGA1 MINPP1 MKLN1 MKNK2 MME MMP14 MMUT MOB4 MORF4L2 MOSPD2 MPPED2 MPST MRPL12 MRPL17 MRPL18 MRPL20 MRPL33 MRPL42 MRPS18C MRPS24 MRPS6 MSI2 MSL3 MSRB1 MTERF4 MTFR1 MTHFD2 MUSTN1 MVB12A MXD1 MXRA7 MXRA8 MYCBP MYG1 MYH10 MYH14 MYL6 MYLIP NAA35 NAP1L4 NBEAL1 NBL1 NCK2 NCOA3 NCOR2 NDUFA1 NDUFA10 NDUFA11 NDUFA2 NDUFA8 NDUFB10 NDUFB11 NDUFB3 NDUFB6 NDUFB9 NDUFS5 NDUFS6 NDUFS8 NEDD4 NEDD4L NEDD8 NEK6 NES NFAT5 NFATC1 NFIA NFIB NFIX NIBAN2 NIT2 NKD2 NMT1 NOL12 NOP16 NOS1AP NOX4 NPNT NR2C2 NR3C1 NR4A1 NRK NRN1 NRTN NSA2 NSD1 NSG1 NTAN1 NUDCD3 NUDT4 NUMA1 NUMB NUP214 OAT ODC1 OGN OGT OMD OPA1 OPA3 OSBPL1A OTOA OTOR OTOS OXCT1 OXSR1 P3H1 PAM PAMR1 PARD3 PBX1 PCOLCE PCOLCE2 PCP4L1 PCSK5 PDCD10 PDCD4 PDE1A PDGFA PDGFRA PDIA4 PDLIM4 PDZD2 PDZRN4 PECAM1 PENK PERP PES1 PGRMC2 PHACTR1 PHACTR2 PHB2 PHF1 PHGDH PHIP PHLDA1 PHLDA3 PI15 PI16 PICALM PIEZO2 PIK3CA PIK3R1 PIM1 PITPNC1 PKD2 PKP4 PLA2G15 PLA2G4A PLCB1 PLCE1 PLOD2 PLP2 PLPP3 PLTP PLXDC2 PLXNA2 PMPCB PNISR PNRC1 POFUT2 POLD4 POLE4 POLR1G POLR2I POSTN PPA1 PPIC PPP1R10 PPP1R15A PPP2R5A PRDM6 PRDX1 PRDX5 PRELP PRG4 PRKACA PRKCD PRKG1 PRP4K PRPF39 PRRC2A PRRC2B PRRC2C PRRX2 PRSS23 PRXL2A PSEN2 PSENEN PSIP1 PSMA2 PSMA3 PSMA4 PSMA5 PSMB3 PSMB5 PSMB6 PSMC2 PSMC4 PSMC6 PSMD14 PSMD4 PSMD7 PSMD9 PTEN PTMA PTP4A1 PTPN1 PTPN12 PTPN13 PTPRD PTPRF PTPRK PTX3 PUM2 PYCARD PYGM QSOX2 RAB11FIP4 RAB6A RABGAP1L RAF1 RALA RALBP1 RAMP2 RAN RANBP1 RAPGEF1 RAPGEF4 RAPGEF6 RAPH1 RARA RARRES2 RASA2 RASD1 RASL11A RASL11B RASL12 RASSF3 RBM3 RBM7 RBP4 RBPJ RECK REEP5 RETREG1 RFLNA RFTN2 RGL1 RGMA RGS3 RGS4 RGS5 RHOB RHOQ RIGI RIN2 RLF RNF13 RNF130 RNF138 RNH1 RORA RPL10 RPL10A RPL12 RPL13A RPL17 RPL18 RPL19 RPL21 RPL24 RPL27 RPL29 RPL32 RPL35A RPL36 RPL36AL RPL37 RPL37A RPL38 RPL39 RPL41 RPL7L1 RPLP0 RPLP1 RPLP2 RPN2 RPS10 RPS11 RPS12 RPS13 RPS15A RPS18 RPS19 RPS2 RPS20 RPS23 RPS24 RPS26 RPS27A RPS27L RPS28 RPS4X RPS6KC1 RPS8 RPSA RRAD RRBP1 RRP1 RSL24D1 RSRC2 RSRP1 RTF1 RTN1 RXYLT1 S100A1 S100A10 S100A11 S100A4 S100A6 SAMD4A SAMM50 SAP18 SAR1A SART3 SASH1 SCAND1 SCAPER SCARA3 SCD5 SCRG1 SCUBE1 SDC1 SDC2 SDCBP SDHB SDHC SEC22B SEC24D SEC61B SEC61G SELENBP1 SELENOP SELENOW SEMA3C SEMA3D SEPTIN8 SERBP1 SERINC3 SERINC5 SERPINE2 SERPINF1 SERPINH1 SERTAD1 SERTAD2 SETBP1 SETD7 SF3B5 SFRP2 SGMS1 SH3D19 SH3GLB1 SHISA4 SIDT2 SIGMAR1 SIK2 SIN3B SLC12A2 SLC12A4 SLC16A2 SLC16A9 SLC1A3 SLC20A1 SLC25A5 SLC29A1 SLC36A4 SLC39A14 SLC3A2 SLC5A3 SLC7A2 SLC8A3 SMAD6 SMARCB1 SMARCC2 SMC3 SMCHD1 SMG5 SMG6 SMOC1 SMOC2 SMPDL3A SNAI1 SNAI2 SNAPC1 SNRNP48 SNRPB SNRPB2 SNTB2 SNU13 SNX2 SNX6 SOBP SOCS2 SOD3 SON SOST SOX4 SPARCL1 SPCS3 SPINT2 SPON1 SPP1 SPRED1 SPRY2 SPTAN1 SREBF1 SRM SRP14 SRP72 SRRM2 SRSF5 SRSF7 SSBP3 SSBP4 SSR1 SSU72 ST13 STAG1 STAT1 STAT3 STAT6 STEAP3 STK17B STK24 STK38L STXBP3 STXBP6 SULF1 SULF2 SUMO1 SUN2 SUSD5 SWAP70 SWT1 SYNM TACC1 TALDO1 TAOK3 TASOR TCAF1 TCAP TCEAL1 TCF20 TCF4 TCFL5 TEAD1 TENM3 TFAP2B TGFB1 TGFB2 TGFBR3 TGM2 THBD THBS1 THBS4 THRA THRB THYN1 TIMP1 TIMP2 TIMP3 TKT TLE2 TLE5 TM2D1 TM7SF3 TMBIM1 TMBIM4 TMBIM6 TMCC3 TMED10 TMED4 TMEM11 TMEM167A TMEM176B TMEM242 TMEM41B TMSB10 TMTC2 TMX3 TMX4 TNRC6C TNS1 TNS2 TOMM34 TOMM5 TOR1AIP1 TP53 TPBG TPD52L2 TPP1 TPR TPRG1L TRAPPC10 TRAPPC2 TRAPPC4 TRIM28 TRIM47 TRPC1 TRPM7 TSC22D1 TSC22D3 TSN TSPAN4 TSPAN6 TSPO TTC28 TTC3 TTC4 TUBA1B TUBB TUBB2A TUBB6 TWSG1 TXN TXN2 TXNDC17 TXNIP U2AF1 U2SURP UBA2 UBAP2 UBB UBC UBE2G2 UBE2S UBL3 UBL5 UCHL3 UCMA UFM1 UGGT2 UPF3A UPP2 UQCR10 UQCR11 UQCRB UQCRQ URI1 USE1 USP18 USP25 USP34 USP39 USP40 USP53 UTP18 UVRAG VAMP4 VAPA VAPB VCAM1 VCP VDAC1 VIT VLDLR VPS26A VPS50 VSIR WAC WBP1L WBP4 WDFY3 WDR18 WLS WSB1 WWP2 WWTR1 XPO7 XPR1 XRN2 YEATS4 YIF1A YIPF4 YPEL3 YRDC YWHAZ YY1 ZBTB16 ZBTB20 ZBTB4 ZBTB44 ZCCHC14 ZCRB1 ZDHHC2 ZFHX3 ZFP1 ZFP14 ZFP36 ZFP36L1 ZFP36L2 ZFYVE9 ZMIZ2 ZMYM6 ZNF148
